Paper: PMC10261137
Source: Rummagene, which extracts columns of genes from supplementary tables. Genes are given as human symbols even where the study used another organism, and not in the table's order.

Column: 41598_2023_Article_36753.pdf-0-Unnamed_0; 41598_2023_Article_36753.nxml--Unnamed_0
Caption: university notice boards; a summary of the analyzed participants’ characteristics is presented in Table **1**  Participants from both cohorts grouped by degree of MSNA-inhibitionMeanAgeBMISBPMAPDBPHRBIBF
Genes (5): CACNA1A, CFB, DBP, HR, SGSM3
